Paper: PMC7795265
Gene lists read by software from the paper's tables and supplementary files (Rummagene). Names were converted to human gene symbols, whatever the organism studied; row order is not kept.

Column: ijms-22-00380.nxml--Symbol
Caption: MAPK, ERK 1/2, PI3K, and integrin, among others, as indicated in Figure 6A and **Table 2**  Some of the 86 proteins in the dataset that were significantly differentially expressed between the bulk undifferentiated HC and OP samples were mapped in Ingenuity Pathway Analysis (IPA). Their functional annotations are indicated, as are their involvements in osteogenesis as well as in different bone and connective tissue disordersCOL1A1COL3A1FERMT2GLB1GNAI3HADHITGA5KDM3AMAPK3PCBP2PCOLCEPLOD2PTPN12S100A4YBX1
Genes (15): COL1A1 COL3A1 FERMT2 GLB1 GNAI3 HADH ITGA5 KDM3A MAPK3 PCBP2 PCOLCE PLOD2 PTPN12 S100A4 YBX1
